Paper: PMC11093074
Source: Rummagene, which extracts columns of genes from supplementary tables. Genes are given as human symbols even where the study used another organism, and not in the table's order.

Column: sciadv.adl1710_sm.pdf-86-PSEN1
Genes (22): ACP3, ARG1, AZU1, CD63, CEACAM6, CTSG, ELANE, FUCA2, GALNS, GLA, GLB1, GNS, GUSB, HEXA, HEXB, LYZ, MAN2B1, MPO, ORM2, PRTN3, SDCBP, VNN1

Column: sciadv.adl1710_sm.pdf-86-TNFAIP6
Genes (24): ARG1, ARSB, ATP11A, B2M, CD58, CR1, CYBA, FCAR, FCER1G, FCN1, FGL2, GPI, ITGAX, LILRB2, MGAM, MMP25, MMP8, SCAMP2, SIRPB1, TNFRSF1A, TNFSF14, VAMP2, VAMP8, VNN2

Column: sciadv.adl1710_sm.pdf-86-CCR1
Genes (24): AGTRAP, ANTXR2, CD14, CR1, DYSF, FCAR, FCGR3B, IFNAR2, IFNGR1, IGF2R, ITM2B, LNPEP, MYD88, SORL1, SYNGR2, TGFBR2, TLR1, TLR2, TLR4, TLR6, TLR8, TNFRSF1A, TNFRSF1B, VAMP2

Column: sciadv.adl1710_sm.pdf-86-MMP2
Genes (24): B2M, C3AR1, CD59, CEACAM1, CLEC5A, CST3, CYBA, CYBB, FOLR3, GGH, HP, ITGAL, ITGB2, PGLYRP1, PLAU, PLAUR, PTX3, SERPINA1, SLPI, SNAP23, STOM, TNFRSF1A, TSPAN14, VAMP2

Column: sciadv.adl1710_sm.pdf-86-IFIT1
Genes (21): IFI16, IFI27, IFI27L1, IFI27L2, IFI30, IFI35, IFI44, IFI44L, IFIT1, IFIT2, IFIT3, IFITM1, IFITM2, IFITM3, IRF1, IRF3, IRF9, ISG15, ISG20, LY6E, XAF1

Column: sciadv.adl1710_sm.pdf-86-RPS12
Genes (23): RPS13, RPS14, RPS15, RPS15A, RPS16, RPS17, RPS18, RPS19, RPS2, RPS20, RPS21, RPS23, RPS24, RPS25, RPS26, RPS27, RPS27A, RPS27L, RPS28, RPS29, RPS3, RPS3A, RPS4X

Column: sciadv.adl1710_sm.pdf-87-SIGLEC5
Genes (25): ADAM8, ASAH1, CAMP, CD33, CEACAM8, CRISP3, CTSB, CTSH, CTSS, CTSZ, CYBB, ITGAM, ITGB2, LAMP2, LYZ, MMP9, ORM1, PLAUR, PRCP, PRSS3, SLC11A1, SNAP23, TCIRG1, TCN1, TIMP2

Column: sciadv.adl1710_sm.pdf-87-CYBA
Genes (20): ANPEP, CXCR1, CXCR2, CYBB, FCGR3A, FCGRT, FPR1, IL6R, ITGAM, ITGB2, LILRB2, LILRB3, MME, MMP25, P2RX1, PLP2, PLXNC1, SIGLEC9, SNAP23, TREM1

Column: sciadv.adl1710_sm.pdf-87-ITGAM
Genes (11): CAMP, CD177, CEACAM8, CHI3L1, CLCN2, CRISP3, LTF, LYZ, OLFM4, ORM1, TCN1

Column: sciadv.adl1710_sm.pdf-87-IFIT1B
Genes (13): IFIT2, IFIT3, IFIT5, IRF1, IRF2, IRF3, IRF4, IRF5, IRF7, IRF8, IRF9, MT2A, RSAD2

Column: sciadv.adl1710_sm.pdf-87-RPS4Y1
Genes (8): RACK1, RPS4Y2, RPS5, RPS6, RPS7, RPS8, RPS9, RPSA

Column: sciadv.adl1710_sm.pdf-88-RPL_score
Genes (25): RPL10, RPL10A, RPL11, RPL12, RPL13, RPL13A, RPL14, RPL15, RPL17, RPL18, RPL18A, RPL19, RPL21, RPL22, RPL22L1, RPL23, RPL23A, RPL24, RPL26, RPL26L1, RPL27, RPL27A, RPL28, RPL29, RPL3

Column: sciadv.adl1710_sm.pdf-88-Complement_score
Genes (19): C1QB, C1QC, C1R, C1S, C3, C3AR1, C4A, C4BPA, C5, C5AR1, C6, C7, C9, CD55, CFB, CFD, CFH, CFP, CR1

Column: sciadv.adl1710_sm.pdf-88-Transmigration_score
Genes (8): CD177, CD47, CD99, CXCL8, ITGAM, ITGAX, PTAFR, SELL

Column: sciadv.adl1710_sm.pdf-88-Neutrophil_extravasation_score
Genes (19): ADAM8, CD47, CD99, CD99L2, FADD, ICAM1, IL1A, IL1R1, LYVE1, MDK, MED23, PAWR, PDGFD, PECAM1, PLVAP, PTAFR, PTGER3, PTGER4, RIPOR2

Column: sciadv.adl1710_sm.pdf-89-RPL30
Genes (26): RPL31, RPL32, RPL34, RPL35, RPL35A, RPL36, RPL36A, RPL36AL, RPL37, RPL37A, RPL38, RPL39, RPL39L, RPL3L, RPL4, RPL41, RPL5, RPL6, RPL7, RPL7A, RPL7L1, RPL8, RPL9, RPLP0, RPLP1, RPLP2

Column: sciadv.adl1710_sm.pdf-96-STAT5A
Genes (21): ARRB2, CD33, CD83, CEACAM8, CLEC2B, GBP1, HIF1A, HMGB1, IFI16, IFITM1, IFITM2, MX2, NCF1, OASL, PADI4, PLAC8, PTGS2, SERPINA1, SERPINB1, SORL1, STXBP2
